Gene lists read by software from the paper's tables and supplementary files (Rummagene). Names were converted to human gene symbols, whatever the organism studied; row order is not kept.

Genes (20): STAG2 FLT3 IDH2 CEBPA ATM ASXL1 TET2 IDH1 U2AF1 WT1 EZH2 RUNX1 NPM1 KRAS DDX41 TP53 NRAS PTEN SRSF2 GATA2
Column: pone.0255257.s001.doc-1-Elapsed_years_1; pone.0255257.s001.doc-1-Mutation
Caption: custom-designed panel to detect mutations in 68 genes and fusions of 29 driver genes (**S1 Table**)  Target genes for targeted sequencing.(DOC)  Click here for additional data file

Genes (21): RUNX1 CBL IDH1 DNMT3A FLT3 CEBPA CALR GATA2 HRAS BRAF EZH2 CSF3R PHF6 IDH2 BCOR IKZF1 JAK2 ETV6 KIT ABL1 ASXL1
Column: pone.0255257.s001.doc-3-AmpliSeq_Illumina_Myeloid_Panel_DNA_1
Caption: custom-designed panel to detect mutations in 68 genes and fusions of 29 driver genes (**S1 Table**)  Target genes for targeted sequencing.(DOC)  Click here for additional data file

Genes (19): NRAS NF1 PTPN11 PRPF8 SRSF2 KRAS STAG2 WT1 TP53 SF3B1 ZRSR2 RB1 NPM1 TET2 SETBP1 SH2B3 MYD88 U2AF1 MPL
Column: pone.0255257.s001.doc-3-AmpliSeq_Illumina_Myeloid_Panel_DNA_2
Caption: custom-designed panel to detect mutations in 68 genes and fusions of 29 driver genes (**S1 Table**)  Target genes for targeted sequencing.(DOC)  Click here for additional data file

Genes (14): APC ERBB2 ATM KDR KDM6A FBXW7 ALK JAK3 CDKN2A ERBB3 CUX1 BCORL1 DDX41 ATRX
Column: pone.0255257.s001.doc-3-Custom_designed_panel_DNA_1
Caption: custom-designed panel to detect mutations in 68 genes and fusions of 29 driver genes (**S1 Table**)  Target genes for targeted sequencing.(DOC)  Click here for additional data file

Genes (14): KMT2A SMC1A SPEN NOTCH2 TET1 RET KMT2D NOTCH1 RAD21 PTEN MTOR SMC3 LRP1B NTRK3
Column: pone.0255257.s001.doc-3-Custom_designed_panel_DNA_2
Caption: custom-designed panel to detect mutations in 68 genes and fusions of 29 driver genes (**S1 Table**)  Target genes for targeted sequencing.(DOC)  Click here for additional data file

Genes (15): KMT2A CREBBP JAK2 ABL1 FGFR1 ALK EGFR FGFR2 MECOM BCL2 BRAF HMGA2 ETV6 CCND1 FUS
Column: pone.0255257.s001.doc-3-AmpliSeq_Illumina_Myeloid_Panel_RNA_1
Caption: custom-designed panel to detect mutations in 68 genes and fusions of 29 driver genes (**S1 Table**)  Target genes for targeted sequencing.(DOC)  Click here for additional data file

Genes (14): NTRK3 TFE3 MLLT10 MET TCF3 RARA MLLT3 PDGFRA PDGFRB MYBL1 NUP214 RBM15 RUNX1 MYH11
Column: pone.0255257.s001.doc-3-AmpliSeq_Illumina_Myeloid_Panel_RNA_2
Caption: custom-designed panel to detect mutations in 68 genes and fusions of 29 driver genes (**S1 Table**)  Target genes for targeted sequencing.(DOC)  Click here for additional data file

Paper: PMC8301613
